Source: Rummagene, which extracts columns of genes from supplementary tables. Genes are given as human symbols even where the study used another organism, and not in the table's order.

Genes (38): DNAAF11, ADCY3, DGKA, CTSH, XYLT2, FANCA, KRT5, GPRC5A, DNAI1, KRT7, RSPH14, GSTA3, SCNN1A, FGG, SLC39A8, SEMA3F, NKX3-1, PRELID3A, CLCA2, GOLM1, ANKMY1, ID4, DLK1, ATP2B1, SERPINA1, RAB40B, CELSR3, ISL1, POU4F1, CHST2, EFS, PTPRZ1, KIF13B, RAB17, CASK, ERBB2, MIPEP, ALOX15
Column: 1479-5876-6-69.nxml--Gene_Symbol
Caption: 9 SCLC and 5 normal lung tissues, a minimal set of 40 genes (Table **6**)  Genes found by genetic programming for discrimination between SCLC, NSCLC (AC and SCC) and normal lung tissueDiscrimination AC vs. restCLCA2EFSFGGGPCR5AKRT7KRT5PTPRZ1SEMA3FSERPINA1SLC39A8Discrimination SCC vs. restADCY3ATP2B1CASKCHST2DGKAGOLPH2KIF13BRAB17RAB40BSCNN1ADiscrimination SCLC vs. restCELSR3CTSHDLK1ERBB2FANCAID4ISL1MGC13024POU4F1XYLT2Discrimination NT vs. restALOX15ANKMY1C18orf43DNAI1GSTA3LRRC6MIPEPNKX3-1RTDR1VNN3

Paper: PMC2613386
